Paper: PMC4024663
Gene lists read by software from the paper's tables and supplementary files (Rummagene). Names were converted to human gene symbols, whatever the organism studied; row order is not kept.

Column: v1.xml-Table_2-Gene
Genes (8): ABCA7, APOE, BIN1, CD2AP, CD33, CLU, CR1, PICALM

Column: v1.xml-Table_3-Gene
Genes (5): C9orf72, CHMP2B, MAPT, TARDBP, VCP
